Paper: PMC5559791 (part 2 of 2)
Source: Rummagene, which extracts columns of genes from supplementary tables. Genes are given as human symbols even where the study used another organism, and not in the table's order.

Column: 12864_2017_4035_MOESM7_ESM.xlsx-VEGF_Signaling_18_DE_genes-Additional_File_7_Top_IPA_Pathways_and_Biological_Functions_Identified_from_RNA-Seq_Analysis_of_AbFat_in_HG-LG_Cockerels_7_wk
Genes (18): ACTA1 HRAS PIK3CB PIK3CD ACTB ROCK2 FLT4 PIK3C2G FOXO1 ROCK1 PTK2 MAPK1 PIK3R5 PDGFC ACTG2 PRKCA ACTN2 PTK2B

Column: 12864_2017_4035_MOESM7_ESM.xlsx-Protein_Metabolism_63_DE_genes-Additional_File_7_Top_IPA_Pathways_and_Biological_Functions_Identified_from_RNA-Seq_Analysis_of_AbFat_in_HG-LG_Cockerels_7_wk
Genes (63): ADAM12 C5 MMP2 ASPH PLAU CELA2A NAALAD2 CAPN2 DPP7 CORIN ADAMTS9 CTSK CTSC MMP13 TIMP2 LGMN ADRM1 CASP8 FAS ADAMTS13 F2 PTPN2 SCIN C1S DPP4 PCSK1 CTSO SERPINB10 ALOX5 MMP16 PM20D2 FGFR4 TGM2 CTSS USP25 MMP1 MMP23B PLG FAP ATG4B TMPRSS13 PCSK5 MMP9 PRSS12 RNPEP SDC4 KNG1 LPL HTRA1 AGBL3 FBXO6 ENPEP TMPRSS6 PTPRC ADAM19 PSEN1 CYFIP2 FGL2 RAB23 TMPRSS2 CASP7 PHEX CTSZ

Column: 12864_2017_4035_MOESM5_ESM.xlsx-HG-LG_AbFAT_RNAseq_2410_DEgenes-Unnamed_1
Caption: RNA sequencing of abdominal fat at 7 wk. yielded 6**5**  Differentially expressed (DE) (FDR ≤0.05) identified by RNA-Seq analysis of abdominal fat in HG and LG cockerels (7 wk). A Microsoft Excel file containing one worksheet. (XLSX 277 kb)
Genes (2038): GJB1 VSTM4 HMCN1 UBR1 POLG HCLS1 PRRC2C ZBTB37 TDRD7 ANTXR1 PAMR1 DHCR24 DNASE2 ACSBG1 ADGRG1 AMY2A SPINK2 AKR1C1 EPHA4 NUAK2 RIPPLY3 HINT3 ABI2 CIDEA GALK1 TAOK1 ACKR3 ELF3 NEGR1 PLTP ZCCHC17 CYB5A RPL30 PICALM CORO2B ADAT1 CAND1 RBM34 B3GLCT CELA2A DOCK8 NPNT MYD88 COL7A1 PFKFB1 IGF2BP2 GSDME CCDC127 EYA3 IL1RAP MIB1 IL15 MUC13 DNM1 TTPA TLR6 OLFML2B LTBP1 RABGGTB NUB1 CADM3 CDCA7 MAP3K8 C5 ANKRD10 PSPH ANXA8 C1QTNF12 RGS19 CYB561 SKP1 HOOK3 LRP11 DACH2 ARVCF NFE2L1 FUNDC1 TMA7 GMIP PLXDC1 STON2 CEP350 HKDC1 COCH HPD IFI27L2 MGLL MSC DNAJA1 NBEAL2 CFC1 SIGIRR KCNC2 FBLN2 GLT1D1 STXBP4 MAPKAPK3 TAP2 SERPINI1 ZEB2 DTL MMP23B FLVCR2 FABP3 MOV10 IMPG2 SLC25A37 RIPK4 CYFIP2 DKC1 BNC1 CNOT8 TPCN1 PGLYRP2 KATNAL1 CGAS UNC79 ALPL SERHL2 TBC1D9 ESRRB EGFL7 SLC4A1 DNAJB9 UROC1 EXOSC2 IRF8 SLC35B2 AEBP1 TMEM171 LDHA HNF1B LRRC7 KCNJ16 STEAP4 MAP2K6 OAF CGN NTNG1 PRKAR1B ATP8B1 PHEX MYO1C CREM DBNDD2 THBS2 SHTN1 B3GALT2 SPINT1 GAS7 MASP2 ABTB2 NFASC MCRIP2 INCENP NF1 ZC3H12C SRPX2 BPI BMP2 SQLE VCAM1 CRY1 FOSL2 S1PR3 TAAR1 TLCD1 MACC1 SPIRE2 PDE1C TMOD1 VPS26A ABHD12B PREX2 BTBD9 HHLA2 VDR PSPC1 NETO2 SPTBN5 EEF1B2 SON ARRDC1 NDNF SEC24B DDRGK1 DOCK4 TNMD PTPRM APOA1 TBC1D5 ANKRD33B SLC35E2B MMP2 KIF15 PDZRN3 CNTN1 SLC38A5 COL22A1 PCMTD2 PLCD1 CDK15 PTPRB FANCE SECISBP2L CHST12 MCF2 HEPH MFN1 RSPO1 DUSP14 GLT8D2 OSGEPL1 C1QTNF5 PEAK1 FADS2 LNPEP FBN1 SLC16A10 CASP7 RGMB GPR162 LLGL2 SH3RF1 TRIM2 DACT2 COL6A2 LGALS3 TPD52 ZNF185 MBL2 RPL27A PGR RAB11FIP1 COL5A1 ACO1 CGNL1 CDS1 TBC1D30 MCOLN1 MDFI KCNE3 RERG ITGA6 ZNF608 FLT4 EDA2R NOL7 TPTE RAB2A IL2RG GFM1 FBXW4 GCNT4 SULF1 SMC2 PRUNE2 MPEG1 PI4K2B RPL7A CCDC124 PANK1 ARID5A NCOA4 NTRK2 UBR3 MYO1A HACD1 DBN1 TMEM65 SIPA1L2 TMPRSS13 SLC25A16 DMD TMEM119 EPB41L1 CEBPA TOX CRLF1 RNF213 GALNT6 CCDC102B TBCA NFATC1 DOP1B CLIC3 PLAAT1 MST1R SGMS2 RPS3A CD3E MAST3 RPH3A KIAA0232 C4A NCAM1 PLCB1 LOX RAB23 ITGA9 F7 FGL2 AK2 IRF6 C1R TNNC2 EDN1 SLC23A1 AHSG CD244 CAMK1G COX5A LY96 CRPPA TSPAN13 NUDT9 HPGDS DDX1 RUNX2 ZP1 PSEN1 SLCO5A1 CORO2A NIPA1 P3H1 PIWIL1 TMEM214 MRPL13 PCGF3 CLDN3 ICOSLG MXRA8 RPS2 NAMPT MTUS2 MON2 TIMP4 GPX4 JCHAIN TRAM2 FXYD6 FUCA2 TAT MYO6 OPRL1 QSER1 HRG KLF9 SOCS3 PLEKHD1 SF3B3 CRISPLD2 TIMD4 SORBS1 C1QA ZDHHC20 CRY2 ALG9 RTN4R PER2 DPAGT1 LYG2 ADAM28 SLC9A9 ARL4A AFAP1L1 GSKIP FAM110D NHLRC2 SPIC CBFA2T3 SLC27A5 TACR2 ZFP91 VTA1 CDC20 DAPK1 GRHL1 SNAP91 BMPR1A ADAMTS17 VAT1 VPS13C TMPRSS2 B3GNT7 OSBPL6 MORF4L1 MMS22L PIK3CB LRFN5 ELOA PAH KLRG2 ICA1 ADAM19 AKAP11 TEX2 SNX16 PCDHGC3 ALOX5AP TTC8 C20orf96 ROCK1 ARFGEF2 DNAJC12 CSF1R PLXNC1 NEK1 TMEM63C SNRPF NIPAL4 REEP6 CD300A ACKR5 TNS4 NCAPG LTBP2 TANC2 ITPR3 SH3BGRL P2RX2 PFKFB3 CAD NPTX2 RAC3 PALD1 LHCGR ADRA2A STRN CD99L2 SLC31A1 LMO7 ZBTB34 MEMO1 PKD2L2 ACBD5 PLIN2 ANKRD44 GATA6 NLRC5 PMEPA1 BLTP3B AADAT ADGRG2 INSIG1 GLDC EPSTI1 ATP6V1D CMIP TMEM41B COL14A1 CRISPLD1 ARHGAP5 B3GNT5 MCTP1 IKZF1 IRX2 ANKMY2 CREB5 GALNT16 SLC4A11 PROKR2 NT5C2 SLC6A4 GM2A MPST LAMC2 LRRN1 MTSS1 DEPDC1 PNPLA2 CHST8 DICER1 DENND4C PCSK1 SUCNR1 NOX4 ZDHHC12 ENPP2 ALPK3 RPS29 VPS41 RWDD1 CD34 GHITM DMXL1 CYTL1 CFD VNN1 NXPH2 NKX2-1 SH3GLB2 YWHAQ NME5 SLC41A3 FAM222A FGA SELENON MTUS1 MAP2 FERMT2 JUP BOD1 PLCE1 SCYL2 CD9 POGLUT3 PRPS2 OTULIN SRD5A3 MMEL1 SSPN SCLT1 SLC4A4 LONRF3 MRC2 MST1 TNNT3 EHD4 FAM3B MARCO PLA2G10 MAP3K5 EEA1 ITGB2 SLC6A6 DAAM2 HSD17B12 GULP1 CLCN3 FOS PIDD1 CLMN EPB41L2 ACSL1 NCS1 CACNA1D PTPRC MMD UNC5C SH3TC1 TMEM178B PWP1 OSBP2 COL20A1 HAGH HELB RPTOR HPSE RILPL2 PTGS1 SACK1H ZYX ACACB MMP13 CMKLR2 FHL1 GLIPR1 ZNF250 LSS COL6A3 WNK2 CPXM1 CST7 PAPPA SLCO2A1 AGR2 OSTN NBAS TRPM6 MAP7 PPP3CA CHRDL1 SYT9 CTNS CERS4 RCCD1 SAMD3 TP53I11 CREB3L1 ASTN2 MUC16 LRRC8A IRAK2 BLCAP BTG2 MYO1F PXDC1 ABCA2 TSPAN18 RPL5 PHF19 DPP10 DLL4 TSPAN1 YBX3 MFAP5 ABI1 TNFAIP8 BIN2 DRC11 FLRT2 RPS3 PSMD1 RPS25 TMEM72 C1QTNF2 ACP3 RASSF6 PHTF1 IL20RA CALR IL11RA CLK1 TPRN MDH1 PSD2 MYL1 F2 PSMD14 SCN4A EML4 TRIO PHLDB2 PPM1E CD72 APOA5 XCL1 SRSF7 EYA2 SULT4A1 UACA RPL31 ANKFY1 MYCBPAP SEMA3F SUCLG2 FGG NEK9 TBC1D8 SSR1 APOB KLF5 LPIN1 NACC2 MAPK11 CNTFR SLC25A1 CDR2L TAPT1 CORIN HPGD CPAMD8 LIMD1 PERM1 PLA2G6 AXIN2 XDH S100A10 CWH43 PKNOX1 GFRA3 GXYLT2 MYO1D SLC43A2 AP1S3 EIF4EBP1 RASEF SCEL DTX3L MICALL2 RCC1 FAAH ISLR2 CPXM2 ENPEP PDLIM4 ASIP EXTL3 EML6 SOD1 TRIB1 ARHGAP40 SELE MCM3 VCAN PRR5 CAPN2 SH2D4A CORO6 TMEM132E LPAR2 LCP1 GDNF TMTC4 MPC1 SDHD CLDN2 SLC38A6 F5 PGAP1 VTN OLFML1 SPATA7 IL22RA2 MAL2 FOXRED2 FBXO7 VPS36 PCDH1 ABHD3 PABIR1 RNF152 CLDN18 KLF13 TBC1D32 FBXO6 IL13RA1 SLC46A2 GSTO1 AGBL3 SEC31B ARHGEF7 GCHFR METTL5 GRIA3 HSP90AB1 SOWAHA CACNB2 MZB1 PFDN1 CADPS2 AQP1 RPA3 GYPC EMCN PRSS23 ACSL6 MTM1 ATP12A SPON1 OSTF1 BAZ2A LAMA2 HPS4 C2 CPNE2 CADM1 NEXN MYOC TOM1L2 UCK1 IGSF3 DMP1 ADGRB1 CLDN1 PDE8B TIMP2 CYP4V2 PLXNB2 ADAMTSL1 BUB1B LAMP2 TOM1 ADSS2 RPL26 CNN2 TTR CPT1A FGFBP1 SDC4 ADAMTS9 DHRS7 CRHBP WEE1 FAM20C PROC TWNK KCNK1 C6orf132 CYTIP GJB3 KLHDC3 PAQR8 CCDC88A TNNI2 IP6K2 CHAD SLC9A6 RASSF7 MAP7D2 HTR7 ATP2B4 RASD1 SKI TSPO2 SRPK1 BCO1 SEMA3E SRGAP2 RABEP1 H6PD STIL MRPL17 MAPRE2 C1QB TNC MMP9 SAMD10 ACACA SOX9 ELOVL2 SLC35D3 PLCXD3 SLC26A9 CAPN15 CAMKK1 XPR1 GADD45B STEAP3 CCDC6 RGCC SPI1 RCC2 RRBP1 ESRP2 DUSP1 NPR3 RAPH1 SASH1 RAC2 CCDC112 PLCL1 KIF20A SLC6A14 S100A9 FLVCR1 PCDH12 DUSP7 ZHX1 HMGCS2 ALOX5 TBX18 SSTR1 ARF5 MYO1B SLC38A4 LRRC15 ADAMTS10 VWCE ADRB1 C1QTNF6 GDF5 BAIAP2L1 RPS13 KCNT2 BIRC5 FSCN1 PRKCA WWC2 RNF208 KCNQ1 DEGS1 SBDS TBXAS1 ACTB SACK1G MCTP2 EGFR PRRG4 MCOLN2 RNF150 STOM BIN1 FMN2 RPL32 PFN4 AFAP1 LRRN4 PPP4R4 RSPO2 MATN3 CEP170B CLN5 GDPD2 CXCL8 HMGCLL1 ORC5 GUCY1A2 GALNT17 LMTK2 PLCXD1 CHST15 BMPER BLVRA TNPO1 NOX3 PHKA1 OCA2 RABGAP1 MAP3K13 B2M MMP1 MB21D2 FMOD CTNNAL1 VASH1 TMEM150C UST LYN CHST3 DNAL1 ACAN SLCO4A1 SPAG17 IL18R1 IGFBP2 HOXB2 CUL4A MPP1 RPS6KA5 RHPN2 MEAK7 IL4I1 MAPK1 SCNN1A C7 FREM2 PIK3C2G XYLT1 FABP1 DYNC1LI2 PMS1 LYZ PCSK5 RNF170 COA8 UNC5D FAM107B RICTOR LCAT PLIN5 NECAB3 TMC3 PDS5B ARRDC3 NTNG2 TSLIG3A PLG HOXB6 MAL TBX15 STX12 ITGB6 PSMA1 ORMDL3 PDLIM5 HADHA VIT GPD2 SESN2 SEMA3G ESR1 ADAMTS15 ATP10B FAM114A2 ACOD1 ALDH1A1 ANO10 USP38 ITGAV RSAD2 ABCC5 LRP12 NECTIN3 CCN2 KIT MAPK14 ADAMTS12 DGAT2 DUSP3 IGFBP4 PGRMC1 GRHL2 VASH2 ZBTB21 RPL3 GC PDGFRB PTPRF PRELP SCIN MRTFB TNFRSF25 IKBKE STC2 WNT2B COL12A1 SLC30A10 PLAU ENC1 GPC4 SYNPO2 PRKAR2B RFT1 SLC22A23 GASK1A FAM114A1 RRM2 CXADR CPM PSD3 ETNPPL MYO1E MAPK8IP1 MBP LOXL1 VWA1 INTS3 MYL9 KRT78 GPRC5A ACTG2 ACAP3 PHIP SLITRK1 BACH1 DGKH SNRPE LRRC19 PRCP SLC37A3 GLI2 BCAR3 ETV6 AHNAK2 DCSTAMP KPNA3 EMC2 CASP8 REPS2 FHL5 NRIP3 DHCR7 SLC16A7 EPHX1 DEPTOR PLK2 EPDR1 RPS23 GRAMD4 TMEM68 DMGDH DOT1L ADI1 CDT1 DOCK1 WFDC1 PLEK2 ANGPTL4 KIF1A TPRG1L IRF5 PLCH2 SCARA5 NTN4 EGFLAM FILIP1 WNT11 WNT4 KIF26A DAPP1 TMEM117 PI15 SERPINF2 ACTA1 SARM1 TMEM245 LIFR CDH2 CDH10 FOCAD MYOM2 PIK3R5 TM2D1 FOXG1 C8B MAOB CYP26B1 ALDH3B1 STXBP5L CCDC80 PPL SERPINF1 ATP11A CYBB DISP1 SLC35F3 COPS8 ATG4B CFAP70 RHAG RFWD3 LDLRAP1 TMEM132C PCDH15 SIRT5 DCBLD1 CAV2 INPP5K PSTPIP2 ANGPTL5 STK38L NDRG4 BCO2 SLC7A10 UNC119 PLEKHA7 MYBPC1 COL18A1 BAALC GCLM KCNA3 EDARADD SH3GLB1 SAMD9L PIM1 HABP2 CSF3R TOR1AIP1 RARRES1 CBFA2T2 CREG2 LRRC75B PIM3 HSD11B1L GGT1 MAN2A2 IL4R ANKRD6 CLIC2 ARSA CHML PDGFC NLGN3 FOXO1 SBNO2 SLC16A5 TRPC6 CAPRIN2 TMEM229B HSD17B7 GBP7 LUC7L2 TIFA C3AR1 KCTD12 TSPAN6 SLIT2 MYO5C ATP13A2 CAPSL RHBDF2 RIMS4 MUC5AC MSL1 SESN3 ACVR1C ZNF365 STK39 GPR132 COL27A1 L3MBTL3 KRT19 PLEKHS1 FAM135A TMEM70 SNED1 HSPB1 EIF4E3 LGALS1 RPL4 NFATC3 ESM1 CHSY1 PDGFRL SLK CTSZ PM20D2 AMPD3 MAT1A FOXP4 HS3ST2 GPR61 SLC27A6 WNT16 SEC23A TAPBP MMD2 RALGAPA1 URB1 SACS GPX2 KCNB2 COL15A1 CARD9 PARP12 OTOA RNF43 TMEM200C DAB2IP PLA2G12A SLC12A8 SCN9A RAB20 CTSO ALCAM RPL37 ACSL5 NDUFAB1 RPGR GMPPA PTGDS CHMP4C ANXA1 ST6GALNAC6 SORL1 RBM14 NOXA1 CHADL SOAT1 ATP8A1 HSPA1A LPP PIK3CD ULK2 F8 CPEB4 ITGA11 PACSIN1 PCOLCE2 DPYSL3 GDA CDH1 ATRIP PTK2 SMOC1 PTGER3 POLG2 TENM4 CDH5 GPT2 PITPNA PLXND1 AP1M2 CFTR PHF11 WFS1 QSOX1 AFF4 ZNF469 TOP2A PER3 AKAP6 GRB7 FAM217B FGFRL1 MATN4 TCIRG1 FAS PCBP3 ABCC8 RIMBP2 ELMO3 ASAH1 SLCO3A1 GRIK4 ZNF395 PPP3CB TGM4 ZBTB20 PTGFRN FRMD1 TUBB1 ACTR1A CAVIN2 HSPH1 IL1R1 WWC1 MTMR9 IRF2BP2 KAZALD1 EMILIN2 RALA POFUT3 FAM13C SLC15A1 AZIN1 ANG APOH CTSS CYP3A7 SLC37A2 IFI30 MAN2B2 EVI5 IGF2 SLC29A1 N4BP2 SYNM PITX1 PIGS MYO1G TBC1D8B FYN KLC4 MECR KANK4 CTSC BASP1 SCTR DDHD1 SREBF2 SLC9B2 INSC SCARA3 NCKAP1L PKP3 ARHGEF17 MT-ND3 EPB42 SAR1B NTRK3 RNF19A TNIP3 ERGIC2 SLC49A4 RAB18 SEMA3C CPEB2 TECPR1 POLD3 MT-ND6 LGALS8 CTNND2 PISD HTR1A CD180 TRANK1 IRF1 SERINC2 MERTK TBC1D2 EBF2 POFUT2 MYO10 KNG1 HGD CHTOP TLCD3A NKIRAS1 ARHGEF10L EDAR PCYT1A SERPING1 LRP6 LCP2 SORCS1 XRCC4 CISH ILDR1 ZNFX1 ALB FNDC1 MAP1B DSC2 CRB2 USP14 ENPP1 RDH5 EVL C1orf116 IL17RA FSTL3 CPZ CAPN6 PPP2R2B QKI RAB11FIP2 PKP1 DKK2 SLC6A8 GPR183 EFR3A CITED2 IDH3A MMP16 RGMA COMTD1 RB1CC1 MKS1 RO60 FAT4 CHRDL2 ANO3 FADS1 TMEM61 FAM110B THBS4 HOPX CTNNBIP1 FRAS1 SULT1C4 SLC16A3 PPP1R1B SYPL2 RPS4X DLG3 NCKAP5 EXOC4 HACD2 SLC2A6 CRIP2 MCC EPHX4 MAP1A CCDC83 ADCY2 PTGFR MOG IQSEC1 SMURF2 THSD1 GPX1 AIF1L ADAMTS8 IPO11 ISLR B4GALNT3 CLSTN2 DZIP1 GREM1 P2RY4 CCNG1 PON2 CLINT1 GFRA2 MYC UGT8 PLS3 LTF MEIG1 SOX5 SLC51A WSB2 BBS7 MASP1 MYCL KIF1B CHRNA6 SLC39A13 LAMP3 CDC42BPA SEMA3A ABCC3 HSF2BP XBP1 FBXO9 SPTB CELSR1 MAP3K6 DOCK2 RGS14 USP36 RECK LRATD1 NFKB2 SALL1 ALDH5A1 EPB41L3 NSUN3 MAMDC2 ANO2 BMP7 FGF9 BLK TMTC1 SKA2 SERPINB2 SLC38A2 DGCR6 DOCK3 CFL2 CRTAC1 COL11A1 HNMT STOML3 RFX2 SPP2 PDK4 THAP4 TTC28 R3HCC1 AP3S1 SIPA1L1 CROT EEPD1 COX8A NAP1L4 PI16 ST3GAL4 KMT2A OLFM3 CD276 RGS4 CRTAP RANGAP1 DCHS1 CRACDL TUB FYB1 CSPG4 SDK2 CD109 LDLRAD3 CCN1 CYTH1 ZDHHC22 GCC2 MAN1B1 MGP FN3KRP CYTH3 LASP1 CENPV EEF1A1 CRAT RBM47 ABLIM1 EPHA1 MTARC2 SERPINB5 WIPF3 A2M SLC35B1 PTP4A1 S1PR1 UHMK1 ZNF385D SCD ATRX CCKAR GPHN DTX4 PGAP4 TNFRSF11A ST3GAL6 PRKCE MAP1LC3B MTOR CRACR2B FGFR3 MPZL2 CFH RGS2 PPARGC1B PARVA XPNPEP2 SYTL2 MT4 RAD54L2 HPX SLC2A9 LIMCH1 OSBPL1A PXDNL ATP6V0D2 MX1 VRK2 DPT THSD4 SEC22B KIF3A RBPMS COPB2 RNPEP PIKFYVE PDGFD PRR15L CCNL2 GALNT3 F3 DSP WT1 NPTN CHST11 LPL COQ8A HTT HEG1 DCT TENT5A FGFR2 ANKS4B BTF3 VWA5A GABPB2 FAM13B GRIN2C TMEM64 APRT DNAAF9 HYCC2 KCNG4 ACTN2 PSCA CXCR4 SCARF2 PDE9A CP BNIP2 STAU1 ENDOD1 ALPK1 PACSIN3 CALHM5 MTCL1 LRG1 ZFHX4 ADAMTS2 IGDCC4 P4HA3 ACSS3 KMO LPAR3 NCF1 NFKBIZ TMEM45A NAALAD2 SH3PXD2A ZBTB40 IFT57 TGM2 DRAM1 SNTB1 SLCO6A1 EHBP1 DMXL2 FGB PTPN2 RETREG1 TMF1 VWA8 NTN1 TC2N CCDC141 SGCG FUT4 DGKZ RBKS BEAN1 CLTCL1 HIVEP3 NAP1L1 KIRREL3 RPL8 VPS13B MVB12B STEAP2 IDH2 MTSS2 CPPED1 ENTREP1 DSG2 ADAM12 MSMO1 ABCC2 SGTB CDH13 WBP2 CD99 BICD2 F13B FRZB SEMA7A GGT5 CETN3 ARHGEF5 CSF2RA CILP RDX HHEX FYCO1 ERMN POLQ USP25 PHTF2 UBE2C GPR137C BCAT1 C10orf71 GABBR2 PLSCR4 GPD1 FSTL1 GPR146 F2RL1 MYH15 TMPRSS6 ADAMTS1 PITX2 MCM4 HAO1 ADAMTS13 FANCI LGR5 SLC35F1 ADAMTS5 MYH3 RPL12 HES4 ANKRD31 ARHGAP31 HTR2A NR2C2 SHROOM2 TOX2 EXOC3L2 PGCKA1 PPTC7 PPP1R9A RBP5 NID2 GJC1 C1orf198 DHX58 FLRT3 MSLN NIBAN1 EMP2 LAMA4 CCBE1 EZR C1S ZC3H12A COL4A5 NET1 AHNAK DENND3 RPS20 GPRC5B GUCY1A1 LPCAT1 ATP7A EPB41L5 DLL1 CACNA1G SGCE PDXK CEMIP2 B3GNT9 LTAP1 SERPINB10 RXFP1 SOSTDC1 PAK4 UBE2B HLCS FAM43A CDC14B SERPINC1 ATP2C2 SMTN GUCY1B1 PTK2B ELF5 MSRB1 APOLD1 HHIPL1 COLEC12 PRXL2A ACE UPK1B ZNF385B SHANK3 ALDOB XKRX SNAI1 TMEM43 CEBPB LRRC58 DDO MMGT1 SLC39A8 TTL PGM5 ROCK2 SACM1L MYRF ITGB4 PIGR N4BP2L1 ASPH DCN TTC39A SIK1 RFX3 COLEC10 NRXN1 GLT8D1 MATN2 CA2 SOCS5 STARD8 MPZL3 MAPKBP1 CNP SPATS2L SEMA3D POR ANGPT4 FGL1 IL2RB NOG LOXL2 OLFM1 ACTR10 SYT8 PRSS12 MTFR1 ANKRD46 FLOT2 FBP1 CFI ABCC9 AGT CHMP2B ITGA8 ADRM1 PDIA5 AGTR1 ABCA3 PLEKHG4 PRKCH SLC40A1 MCFD2 TRAPPC9 FASN USP5 MGAT5B DGKQ SEMA4G SMPD1 MICAL1 SUSD1 MMRN2 CDCP1 GZMK KIF7 PODXL2 ACBD7 OVOL2 DST EDN2 CREG1 STARD5 SLC35G1 SHISA5 RBP4 GPR37 CC2D2A GCH1 CCDC85C TET1 KCNT1 JAZF1 AR TMTC3 CYP27A1 RPL18A SBF2 DCLRE1A RANBP3L AFG2A RIF1 NUSAP1 GLIPR2 MGST1 RUSC2 FKBP10 CRELD2 BMPR2 PAWR STX7 BPGM KLHL25 TSPAN7 TTBK2 FOXP2 MYOM1 SEC24D PLAA DECR1 CLC IFNLR1 CTSK PNPLA7 CEP170 FGFR4 ZFAND4 CCT6A SCG3 LGMN PRDX6 G3BP2 RHBDD1 AREG HBB TALDO1 PPT1 SLC9A8 COQ3 SUSD4 IL22RA1 CARD19 CTHRC1 TTC31 CMPK2 SCUBE1 ARL6IP5 APLNR GFRA1 RETSAT HTRA1 DPYS CDS2 CHD9 ZNF277 EXOC6B STARD13 ABI3BP CCDC15 SHPK DPP4 ANO5 F10 SASH3 CPB1 ENTPD1 DNASE1L3 FNIP2 SLC1A6 BTG1 ROR2 CDCP2 EPCAM SUGP2 EXOC3 RBP7 DHX37 RAB5B ENTPD8 GOLGB1 HIPK2 NBEAL1 SC5D GRIK1 MGA WNT7A MCCC2 ADAP2 IL1RAPL2 KIF5B HTR6 SLC16A9 CHSY3 BAAT DESI1 TRIP11 CLMP RFTN1 EGLN3 ABHD17C FAM110C WLS BCL2L14 SLA DCTN3 PTPRG MOXD1 PLEKHN1 C6 CTTNBP2 IGFALS DCX METRN LAP3 FAP SCN4B IQGAP2 CASQ2 CCND1 DPP7 FKBP1A IL13RA2 SELP DACH1 SPOPL HRH2 LPAR1 GALNT15 MAP4K4 THSD7A SPECC1L DEK PLEKHG5 ITM2C PPARG HIP1R CERT1 SSTR2 NGFR CD200 KIF23 MAP4 HADH IRX1 FNDC3B NES MAGI1 PPP2R2C RPL13 PTPRD ZFPM1 SUB1 KRT8 TUSC3 PFKP

Column: 12864_2017_4035_MOESM2_ESM.xlsx-Primer_information-Additional_File_2_Information_on_primers_used_for_qRT-PCR_analysis
Caption: to prepare cDNA from 1 μg of RNA. Primers were designed using Primer Express v**2**  Primer information. A Microsoft Excel file containing a single work sheet “Primer information”. For each primer used for qRT-PCR analysis, gene symbol, gene name, forward and reverse primer sequences, GenBank accession, and amplicon size (bp) are provided. (XLSX 20 kb)
Genes (61): PPARG GREM1 IGFALS LCN15 SERPINB2 DGAT2 KLF5 THBS2 ME1 DGKQ SREBF1 DIO1 LDHA HMGCL FADS2 SELP A2M FGB HSD17B7 FGG MT-CO3 MT-ND6 SELE RPL14 HADHA LPIN1 PGRMC1 FASN CDS2 OSBP2 F8 PPARD ALDOB APOH GPD1 TTR PDE1C CPT1A LPL FZD9 ACACA ALB SCD DHCR24 ANXA1 PDK4 PLG COX7A2L FGA F5 GHR AGT CEBPA PYGL HPGDS ME3 DIO3 HMGCS2 HADHB AGTR1 ACE

Column: 12864_2017_4035_MOESM6_ESM.xlsx-Adipogenesis_12_DE_genes-Additional_File_6_Top_Pathways_and_Biological_Functions_Identified_by_Microarray_Analysis_of_AbFat_in_HG-LG_Cockerels_1-11_wk
Caption: A summary of the IPA of the time-course (1-11 wk) microarray dataset of **6**  Top pathways and biological functions identified by IPA from time-course microarray analysis of abdominal fat in HG and LG cockerels (1-11 wk). A Microsoft Excel file containing eight worksheets [i.e., “Upstream Regulators, Oxidative Phosphorylation, LXR/RXR Activation, Fatty Acid Metabolism, Adipogenesis Pathway, Insulin Resistance, VEGF Signaling, and Protein Metabolism”]. Top canonical pathways and biological functions were identified by Ingenuity Pathway Analysis (IPA) of 647 “Analysis Ready” (AR)-DE genes (FDR ≤ 0.05) from time-course (1-11 wk) microarray analysis. (XLSX 49 kb)
Genes (12): FBXW7 FGFRL1 PPARG KLF5 HDAC8 FABP4 SIN3B LPL FZD1 CLOCK EBF1 CEBPA

Column: 12864_2017_4035_MOESM6_ESM.xlsx-Insulin_Resistance_27_DE_genes-Additional_File_6_Top_Pathways_and_Biological_Functions_Identified_by_Microarray_Analysis_of_AbFat_in_HG-LG_Cockerels_1-11_wk
Genes (27): ROCK1 SCD PCK1 DGAT2 CD36 CAT HSD11B1 THBS1 FAAH ACSL1 GCK EIF4EBP1 SOD1 LPL CA9 TBC1D4 IRS2 APOA1 SLC27A1 PID1 FABP4 GRIK1 FASN PPARG TGM2 PCYT1A C3AR1
